Gene lists read by software from the paper's tables and supplementary files (Rummagene). Names were converted to human gene symbols, whatever the organism studied; row order is not kept.

Genes (780): KGD4, ORC6, SUSD6, CD109, PPP1R3A, CBX5, AK3, MED10, RALGPS1, ARHGAP31, PCDH19, PDXK, APOL6, CYREN, MPC1, AARS1, PCDH1, TFE3, PCMTD2, RC3H2, GYG2, ANAPC1, GPRIN3, PSAT1, TMEM182, DCAF6, MAP4, ZNF74, VPS50, LTBP2, PIK3CG, C12orf76, GEN1, PLCB4, ULK2, ZBTB39, FCGRT, ABHD13, CAPN7, IFT140, PTPDC1, RAB11FIP5, RPRD2, WWC1, ZFAND5, LACTB, JMJD1C, CTSC, VEZT, EPHB3, SLC19A3, NLRX1, GAN, DACT3, EPHA7, SULF1, DIXDC1, FAS, CCDC71, ABHD15, ISM2, FRY, EEF2K, MDM4, TMEM168, ZMYM4, EDIL3, POLL, RYK, BRD8, AASDHPPT, NCSTN, RRP15, TSC22D1, TMEM97, ZNF207, CLASP2, KBTBD12, TEX261, COL8A1, PATZ1, ACTR3, TRIM13, C3, SIK2, CRYBG1, ARHGAP20, TRAF3IP2, CCL4, BNIP3L, BTAF1, ELL, PIN1, ZKSCAN1, GTPBP10, CAPRIN1, ZNF19, GK5, MLXIPL, TPRG1L, ACP3, ZNF737, ALPK3, ZNF460, ZBTB38, PTCD2, EIF4EBP2, MAP4K3, ZEB1, LYRM2, JCAD, OSBPL2, KCNT2, HUWE1, ARL4D, MAPKAPK2, POLR2E, MED13L, CDCA7L, WDR33, RNF152, CYP26B1, MAN1C1, ZSCAN26, CMTM7, SLC25A38, HAUS3, RBSN, AUTS2, CBX1, PSD4, CORO1C, KLHL6, KPNA3, SPSB4, PALS1, SCAMP1, DMD, ARFGAP2, FYN, SNPH, HIBADH, SGIP1, TMEM106A, ALG12, IFNAR1, CLCF1, GOLGA4, SLC35D4, CSTF2T, DENND2D, REXO1, CASKIN2, MYO1D, ETV1, SYVN1, ARL15, EDEM1, LHFPL6, OTUD5, ZNF253, KCNMB1, MCPH1, B3GLCT, LASP1, PDE1C, ZSCAN20, UPF2, FNDC3A, TBC1D5, SOBP, FLRT2, CFLAR, CARM1, ITGB8, KALRN, EGLN1, SGPL1, PEX5L, SIRPA, TULP3, FBXW7, ENAM, IL2RB, CADPS, SLAIN2, ZNF37A, PCSK7, KLHDC2, DIPK1C, C10orf105, ABI2, VEGFA, IQSEC1, PCGF3, ZZZ3, DSC3, SOX17, GGA2, FAF2, MAGEL2, BTBD7, CERS2, MED15, BCAP31, POU2F2, AJUBA, LIMCH1, RIOX2, SYDE2, CWC27, GOPC, TMX4, ACAP2, ZBTB18, ETFBKMT, DSTYK, NFKBIA, NHSL3, CIZ1, ZNF441, ZC3HAV1, USP3, LMBR1, CMTM4, RBM43, SMARCD1, NEDD4L, CNOT6, SASH1, WDFY3, COL4A4, ZBTB46, LIX1, PGBD4, IKBKB, RPRD1B, AREL1, PDIK1L, SAMTOR, RNF216, SMAD4, SLC14A1, GLYAT, MTFP1, TMEM218, ARFGEF3, PACSIN2, RTN3, DAB2IP, KAT6A, PLXNA4, SOCS5, PDHX, PDCD4, ANK3, MPZL1, TCF4, NMD3, KLF9, SLC6A8, CBX6, RAB21, SRGAP1, PEX7, CEP152, EMB, RASAL2, ATP5MC3, ZBTB6, ARHGAP44, ACTB, ZNF398, MED29, ZNF425, TRNP1, YWHAB, FZD5, LDHA, RAB30, TTC39C, MAPRE2, PPP1R3E, ZSCAN22, SELENOI, ZRANB2, UTP25, SLC6A6, SP1, PDP2, NAGPA, NAA30, SLF2, MEIS2, PTPRF, RYR2, HIVEP2, SPNS2, SAP30, RPL28, FAM168A, ATP7A, FAM13B, SLC25A36, ALS2, GGCX, RBM47, STK4, RTL8C, UNC93B1, MET, ATF7IP, KCTD2, SMG1, HIVEP3, SLC12A8, PISD, EPAS1, TMEM50A, IFT70B, FUBP1, STMN1, RPS11, AFAP1L1, C17orf75, NSUN3, ZNF33A, FHL5, SH2D3C, PRKAA2, OSBPL9, COL12A1, DBNL, CENPO, BTG1, CACNA1E, RAB4A, THBD, RAB8A, SORD, C1orf21, MGAT4A, LMX1B, EHD2, MARK1, BZW2, NHLRC2, ZNF418, EDNRA, SF3B4, HEATR6, FAP, ESRRA, TCF7, PPP1R12C, LYRM4, TLK1, CEBPZOS, ATP9A, DCP2, LRCH1, FAH, GPAM, RUNX1T1, ZBTB3, CUL5, GTPBP2, CAMK2D, GOT1, ATP1B4, TMBIM6, FLT1, RBBP6, MRPS25, COX7C, EZH1, CLASP1, TF, NSMF, WDR48, ZKSCAN4, BCAP29, NIBAN1, IGFBP5, ARHGAP26, CCNF, GRINA, DENND5B, PBX3, INPP5K, SCARB1, GLE1, PRKAB2, PRKCA, HMGCR, NUDT5, C1orf50, TMEM154, PLXDC2, ZNF517, ADAMTS5, ZNF704, KAT7, RCAN2, BRAF, NAA40, IRAK1BP1, CSF3R, MLH3, ZNF430, CAMK2A, HOMER1, FHIP2B, BCAR3, GARRE1, SNCAIP, PROX1, COL4A3, STAU2, KLF4, EML4, UBTD2, TUBB, PPT2, TNPO3, ATP6V1B2, ADD1, ARPC5, DISC1, RHOQ, BMPR1A, AFF2, NDUFS1, USP21, TRIM44, ERLIN2, NPFFR1, INPP4A, LSM14B, AR, AKT2, SCAMP2, BZW1, ALDH18A1, SMAD1, CTXN1, GNG2, AP3S2, NAP1L4, KAT6B, SEMA6D, FICD, SHC3, TPRG1, HPS1, PTBP1, PARVA, F2RL3, IFT54, ZNF691, DENND1B, ENPP2, TOR1AIP2, ZNF2, GNG7, LSAMP, CD33, ARGLU1, PPP6R3, ABRACL, AVL9, PIP5K1C, RAVER2, SLCO3A1, CCDC125, ITGAV, HOOK3, CACHD1, LIMA1, GUCY1A2, ITGA6, STX3, SPTBN1, LUZP1, FGF9, CD28, USP5, TOMM40, CROT, MAF, AAMDC, PPP1CB, TCF15, MYO1E, MYO1F, ARID4A, WWC3, CCDC6, TAFAZZIN, MTF1, SLC29A4, CUL4A, LAIR1, SFT2D3, TBC1D16, DORIP1, NECAB3, STXBP1, ARID1A, SEC14L5, RUNDC1, HIF1AN, BLTP3A, RAD23B, PMM2, PALLD, TMEM74, PAK4, ARHGAP32, VIM, ENTPD4, AAK1, RCC2, TENM4, CCND1, ZNF624, SERPING1, PLCG1, NME5, E2F3, CEP20, MAL2, PDK2, SLC2A12, APP, H2BC26, ITSN1, ARMH3, SORBS2, ZFYVE26, NEK6, LEP, MAP10, TEFM, RPS6KA6, RORA, KCTD7, PLA2G15, RMDN1, FAM217B, PABPC1, TMEM67, KCNK5, RAPGEF2, ALKBH5, ITPRIP, RAB36, TMBIM1, KCTD9, RSPO1, CALM1, ULK1, YAF2, THAP1, SGK2, BRD4, PLCB1, CIDEA, CSNK2A2, ATP5F1A, SMCR8, CYBC1, NCKAP1L, ANKFY1, HLF, TMEM35A, RNF24, SCAMP4, SPRED2, CLSTN2, PPP1R13B, TLN2, DMWD, LRRC4, THRA, MAN2A1, MPRIP, DMXL2, TRARG1, CNKSR2, LMO7, CTSS, GPRASP3, VHL, COX19, EIF5, COPS8, RNF20, SLC30A7, RNF43, GIMAP6, CECR2, CCSER1, SLC7A1, AP3M1, MKKS, ATL3, EMSY, NSD3, SYNM, FBXO3, ANKS6, RSPO3, DPH2, TTC5, ARMCX2, MFAP3L, ZNF793, TBC1D4, NTN4, RAP2B, DDHD1, MKI67, SLC28A3, PARD6B, CLTC, IREB2, ANK1, STARD13, ST3GAL6, INTS6, TRAF7, PPARG, NOTCH2, ZNF260, PRKG1, HERC3, CDV3, CLMP, ZNF609, LRRC4B, ZSCAN2, DHDDS, TRPS1, GNS, FBXO30, MYZAP, TMEM214, DNAJB6, USP28, FASN, SAR1A, HACD4, SLC38A2, TMEM268, NLE1, SUGT1, HEYL, SMURF1, KNL1, ZNF385B, BOK, WDR5B, CA12, RASSF4, ZC2HC1A, PKIA, RBM41, STAT6, PDIA4, IGSF3, KIF16B, ZFP82, ESYT1, PDE11A, TMEM209, CDR2L, NUP160, BCL2L2, ANKRD50, SLC8A1, PREPL, DCLK1, APPBP2, SPRYD7, ZSWIM9, AP1S2, SLC25A6, MARCHF6, DAG1, ATP5F1B, CSPG4, DUSP26, TSPAN3, SH3BP5, DCUN1D3, TNFSF14, LMOD2, PRR15, SETX, ZNF217, DSCAML1, DAPP1, SLC46A1, MBD2, CAP2, ARF3, ADPGK, NIPAL1, NHERF1, FZD3, CDC42EP2, AP5S1, NAPEPLD, MLLT6, SCML1, COG5, LMAN2L, CD209, PCK2, CPA4, DNAJB1, CYB5R4, ERMP1, ELP3, PHLPP2, SF1, ACVR2B, PXN, DHCR24, ST3GAL1, STAT2, BORCS6, HACD3, SLC2A4, H6PD, HOXC6, SCHIP1, GNG12, ZC3H7B, NPEPPS, SSTR1, GCSAML, QKI, KIF26A, ZNF586, DUSP3, RSF1, ABHD10, SLC48A1, MEF2A, EXOG, ADAM12, CDK17, VCL, AHNAK, MEI4, ATG14, PYGO2, TMF1, KLC2, SLC39A9, SCN5A, RNF217, SEC24A, MAL, DDX1, ZNF697, NPLOC4, SLC16A6, TP53, PLOD2, DCAF17, ZNF655, DYRK2, TUBA1C, ZBTB47, DTNA, RAP1B, SPIN1
Column: 441_2023_3823_MOESM1_ESM.xlsx-Top_1017_miRNA-mRNA_pairs-Ensembl_gene_ID
Caption: the human reference genome (GRCh38) with HiSAT2 v2.1.0 and counted with HTSeq v0.11 (see **Data Supplement**)  Supplementary file1 (XLSX 340 KB)

Genes (777): RAVER2, GOPC, GPRIN3, MYO1F, NPEPPS, SLC12A8, MTFP1, SPRYD7, NIBAN1, ACVR2B, SMARCD1, PDE11A, MLXIPL, RHOQ, PPARG, MPRIP, RALGPS1, CARM1, PSD4, RNF43, CNKSR2, FUBP1, ZNF517, H6PD, TRIM13, ENPP2, AP3S2, EEF2K, PIN1, TBC1D16, PTBP1, RPRD1B, PBX3, ZSCAN20, FAM217B, ZNF655, RPL28, SP1, TSC22D1, ZSCAN2, ZBTB38, ZNF74, MPC1, PCDH19, LMAN2L, RSPO1, TEX261, LASP1, CCDC71, ATF7IP, LMO7, PDE1C, UPF2, TMBIM1, DNAJB1, ATP9A, KCTD7, PCSK7, CACHD1, CERS2, EDEM1, DACT3, KCNMB1, ZMYM4, CTSC, ARID4A, FRY, EMB, FASN, FICD, MKKS, NPLOC4, ESRRA, PTPRF, DISC1, C10orf105, LRRC4, MAGEL2, FBXO30, THBD, KIF16B, LSM14B, ZNF207, CSTF2T, SLC35D4, GGA2, ZNF260, MCPH1, AASDHPPT, GK5, TMF1, PRKAB2, PATZ1, MLH3, PDCD4, TBC1D5, RAB4A, SH2D3C, PEX7, LMX1B, ATP1B4, PDK2, TMEM218, STXBP1, CCND1, PARD6B, HUWE1, NDUFS1, IL2RB, PLCB4, PISD, EDIL3, PTCD2, LEP, WDFY3, CDR2L, IGSF3, ULK2, RAB30, ZNF253, SMCR8, TMEM35A, LAIR1, CWC27, ZNF19, VPS50, SPSB4, TMEM209, YWHAB, ATP5MC3, VEGFA, SLC28A3, SF3B4, GNG12, NAPEPLD, THRA, AREL1, RAD23B, PXN, PPT2, MAL, KGD4, KCTD9, RBM47, TMEM154, MYZAP, DENND2D, ERMP1, KCTD2, BOK, MAPRE2, ZC3HAV1, ZFYVE26, SORD, FGF9, SYNM, TRNP1, CAMK2A, FZD5, SMAD4, CLASP2, VCL, RBM43, BTAF1, ZFAND5, TOR1AIP2, SF1, RNF217, RASAL2, MYO1D, SLC19A3, AR, CROT, ENTPD4, IFT54, USP28, EZH1, IGFBP5, DCUN1D3, AVL9, BCAP31, LIMA1, ZNF704, SLC2A4, RUNDC1, RAP1B, BZW1, NHSL3, GARRE1, SPRED2, SNPH, ULK1, KAT6A, TCF4, ZKSCAN1, PRKG1, DMWD, CDC42EP2, STK4, CMTM7, TCF7, ZNF460, NLRX1, ENAM, PCGF3, ADAM12, RAB21, DMXL2, RPRD2, KALRN, SLCO3A1, COL4A4, ZNF37A, STX3, SCML1, SCAMP4, OSBPL2, MFAP3L, CNOT6, TP53, GNG7, SLC30A7, HEYL, SLC25A6, PCMTD2, BMPR1A, CALM1, RNF152, SLC25A36, TFE3, DCP2, EMSY, LUZP1, FNDC3A, GNS, KLHDC2, ITGAV, FAS, PDP2, RYK, PIP5K1C, ITPRIP, ABHD10, SPNS2, THAP1, PLXNA4, ZC2HC1A, SNCAIP, TTC39C, RCC2, RNF216, CYB5R4, HEATR6, NLE1, UBTD2, PYGO2, DUSP3, CADPS, TPRG1L, SLC6A6, PPP1R13B, QKI, PROX1, NUDT5, STAT6, STARD13, ZNF33A, AAMDC, RAB11FIP5, KLHL6, ZC3H7B, PKIA, SLAIN2, ABRACL, CLCF1, TUBB, NEDD4L, MKI67, MAL2, CEP152, C1orf21, RASSF4, HIF1AN, ACP3, SLC6A8, SIK2, ITGB8, CAMK2D, KAT7, ARMH3, CSF3R, MAF, CMTM4, MAP4, GGCX, C17orf75, SASH1, EXOG, BLTP3A, DCAF17, ZNF441, SYDE2, CD209, GOLGA4, PDXK, AKT2, NHERF1, FHIP2B, ZNF737, SCAMP2, BNIP3L, SULF1, KAT6B, RMDN1, TMEM268, AHNAK, PEX5L, EHD2, HACD3, NMD3, APP, HLF, RAB8A, CPA4, DSTYK, LYRM4, SEMA6D, SEC14L5, PHLPP2, BTG1, SPIN1, SOBP, SLC25A38, ZNF624, DNAJB6, MYO1E, PDHX, ELL, TMEM106A, EPAS1, STAU2, SETX, INPP5K, HOMER1, TCF15, EGLN1, HIBADH, DTNA, SH3BP5, RBM41, SSTR1, RPS11, RNF20, PALLD, ZNF697, TMBIM6, PAK4, DSCAML1, LACTB, COL12A1, SLC16A6, RFLNA, ATP5F1A, FBXW7, AAK1, SAR1A, ARHGAP32, ANAPC1, ZSCAN22, TMEM214, FAF2, NAA30, PMM2, CLMP, DHDDS, MAN2A1, NCSTN, DHCR24, SLC46A1, DUSP26, ZBTB46, PGBD4, CIZ1, TEFM, AP3M1, CFLAR, SEC24A, KLF4, EML4, TBC1D4, SUSD6, GNG2, SLC7A1, SGPL1, H2BC26, DDHD1, FHL5, NHLRC2, ZNF691, MED13L, GAN, NAP1L4, CTXN1, TMEM67, BZW2, MARK1, C12orf76, RAP2B, OTUD5, CACNA1E, CCNF, LDHA, CUL4A, CECR2, NAA40, ZBTB39, CCDC125, ARPC5, ARGLU1, IKBKB, ARL15, ZSCAN26, SELENOI, ELP3, TULP3, PDIA4, VEZT, SLF2, ETV1, SGK2, IQSEC1, NSMF, WWC1, CRYBG1, TMEM182, CLASP1, ZKSCAN4, FAM168A, DSC3, EPHA7, LRRC4B, CORO1C, HOOK3, PLOD2, ARHGAP20, SMG1, PPP1R3A, CYBC1, LMOD2, EPHB3, ALDH18A1, HAUS3, GRINA, SPTBN1, SMAD1, CSPG4, COX7C, BRAF, F2RL3, ABHD15, HACD4, TNPO3, USP5, MAN1C1, CD109, MAPKAPK2, PPP1R12C, ATG14, VHL, ZNF418, CDCA7L, TMEM74, PRKAA2, ARHGAP26, SMURF1, CCSER1, ADD1, RTL8C, NME5, SRGAP1, RBSN, GIMAP6, TMEM168, WDR33, ARID1A, CCDC6, EIF4EBP2, NUP160, ANK1, GPAM, CBX1, TLN2, CBX6, LYRM2, TNFSF14, RRP15, CTSS, TENM4, COL4A3, ERLIN2, HERC3, APPBP2, DCAF6, ARHGAP31, COX19, CEBPZOS, ALKBH5, AFAP1L1, PDIK1L, OSBPL9, NPFFR1, BTBD7, MET, FYN, DCLK1, MBD2, EDNRA, SFT2D3, RSF1, FBXO3, GUCY1A2, CIDEA, ANK3, MTF1, WWC3, CLSTN2, CEP20, HMGCR, CD33, RIOX2, USP21, SOX17, PTPDC1, CYP26B1, TMX4, ZBTB47, RNF24, COL8A1, DPH2, NEK6, TRAF7, ESYT1, SORBS2, HIVEP3, MAP4K3, TMEM50A, KNL1, DAPP1, RAPGEF2, PSAT1, BORCS6, BCAP29, TF, LIX1, KIF26A, TOMM40, ALPK3, FLRT2, UTP25, TRPS1, PPP1R3E, ABHD13, TMEM97, ZNF398, APOL6, POLR2E, GPRASP3, DAB2IP, ZFP82, DAG1, PACSIN2, RAB36, CAPRIN1, ACTB, ARL4D, COPS8, ARHGAP44, SAP30, KLF9, TSPAN3, DORIP1, ITGA6, ALG12, NSD3, MED29, ZNF586, PLCB1, NIPAL1, ZBTB3, SYVN1, SERPING1, FAP, PARVA, WDR48, CENPO, MRPS25, SGIP1, EIF5, SLC48A1, ZNF793, CAP2, ARFGAP2, MAP10, AP1S2, B3GLCT, YAF2, ABI2, DBNL, ITSN1, AK3, NFKBIA, SLC38A2, PRKCA, LMBR1, RC3H2, AUTS2, KCNT2, JCAD, DMD, MLLT6, PLXDC2, DYRK2, ZBTB18, GCSAML, TRAF3IP2, NSUN3, SCHIP1, ATL3, MARCHF6, RCAN2, MDM4, NTN4, CSNK2A2, TPRG1, TTC5, RYR2, POLL, DIPK1C, ZRANB2, IREB2, TUBA1C, CDK17, ZNF2, ATP7A, IFT140, SOCS5, POU2F2, CD28, TRIM44, NCKAP1L, PPP6R3, ZEB1, C1orf50, PIK3CG, HOXC6, HPS1, LHFPL6, LIMCH1, GTPBP2, COG5, IFNAR1, BCAR3, BRD4, KBTBD12, SCAMP1, ST3GAL1, CASKIN2, SCARB1, ADPGK, CA12, GLYAT, AP5S1, MPZL1, GTPBP10, ZNF217, SUGT1, PCK2, SAMTOR, SLC14A1, FLT1, C3, ANKRD50, CLTC, PLCG1, BCL2L2, ARMCX2, RPS6KA6, SIRPA, CCL4, BRD8, ISM2, REXO1, IRAK1BP1, PABPC1, ZNF609, JMJD1C, CUL5, TLK1, NECAB3, RUNX1T1, FCGRT, GLE1, ATP5F1B, ARF3, KCNK5, LTBP2, RORA, USP3, MEIS2, ADAMTS5, ST3GAL6, DENND1B, SCN5A, GOT1, CAPN7, LRCH1, RTN3, GEN1, DENND5B, SLC2A12, PCDH1, ZSWIM9, RSPO3, E2F3, ZBTB6, ZNF430, PLA2G15, PREPL, TRARG1, STMN1, FZD3, ANKFY1, SHC3, LSAMP, PRR15, ZNF425, STAT2, PALS1, CYREN, INTS6, KLC2, NOTCH2, WDR5B, AARS1, GYG2, CBX5, VIM, KPNA3, ORC6, ALS2, AFF2, DDX1, FAM13B, MED15, DIXDC1, ARFGEF3, PPP1CB, UNC93B1, ZNF385B, ACAP2, RBBP6, INPP4A, ATP6V1B2, ACTR3, HIVEP2, FAH, SLC8A1, ETFBKMT, MEF2A, MED10, AJUBA, SLC29A4, NAGPA, CDV3, MGAT4A, SLC39A9, ANKS6
Column: 441_2023_3823_MOESM1_ESM.xlsx-Top_1017_miRNA-mRNA_pairs-gene_symbol
Caption: the human reference genome (GRCh38) with HiSAT2 v2.1.0 and counted with HTSeq v0.11 (see **Data Supplement**)  Supplementary file1 (XLSX 340 KB)

Genes (27): FLT1, SPNS2, RNF152, HEYL, CA12, ITPRIP, WWC1, MFAP3L, SCHIP1, SOX17, PRKAB2, PARD6B, DACT3, COL4A3, MAL2, SULF1, GARRE1, F2RL3, PPP1R12C, PEX5L, CSPG4, PCDH19, AJUBA, EIF5, CASKIN2, LIX1, RBM43
Column: 441_2023_Article_3823.nxml--Target
Caption: Table **2**  Top predicted and correlated miRNA–mRNA interactions in atrial fibrillationPPP1R12CCOL4A3RNF152F2RL3ITPRIPHEYLKIAA0355CSPG4SLC62A2PEX5LRBM43MFAP3LEIF5AJUBAPARD6BSCHIP1SOX17FLT1PCDH19CA12WWC1SULF1LIX1MAL2CASKIN2DACT3PRKAB2

Paper: PMC10697892
